Paper: PMC12721125 (part 84 of 164)
Source: Rummagene, which extracts columns of genes from supplementary tables. Genes are given as human symbols even where the study used another organism, and not in the table's order.

Column: peerj-13-20467-s006.xlsx-c5_go_v2023_2_Hs_symbols-Unnamed_251
Genes (691): PTBP1, HAVCR2, LRPPRC, LSM10, CDK6, MAGT1, HIKESHI, SCN8A, DNAJA4, NAB2, LRTM2, TCAF2, ITGAD, LEPROT, KCNJ10, SYDE2, NOTCH1, RILP, CFTR, IFNL1, HSPB1, TBXT, UTP23, HEG1, RYR3, EPHA2, FN1, PIK3R1, FOXE3, TTN, CD38, MEIG1, DGKQ, MTHFD1L, F3, FAT3, DLG4, EPS15, SNF8, LRRC4B, KCNA5, ELOVL3, CERS2, TNFSF8, NOS3, SIGLEC1, TLR4, NLN, CRIP2, SLC7A11, SCIN, SERPINB12, CEP43, COX5A, UFC1, HOMER3, DENND6A, SRMS, MAPRE1, ESR1, AURKC, KLF2, DMRT3, PPP3CB, CCND2, METTL4, CUL4B, COP1, HERC1, PUF60, RGS9BP, IFTAP, SELENOK, ENAH, MSN, PIK3CD, CLIC1, TNFRSF1A, PLEK, FBXL2, IFNG, ENY2, PRKAG2, PPM1H, GID8, FZD10, HNRNPC, SQSTM1, PPARA, SKIC2, MAP1LC3C, KCNE2, MTOR, PKD1, RHOB, GFI1, WDR3, IL23A, STX1A, HEATR3, RIN3, MED8, PRPF38B, CNOT9, PLA2G2E, SLC6A2, DRD2, KCNIP4, NFATC4, SLC20A2, STIMATE, MRPS7, EZH2, TTC21B, DMTN, CHRNA2, MAPT, FUBP3, ERCC4, DNAJB4, EGR3, WDR77, CXCL5, LPCAT1, EXOC8, KIFC1, ITGA3, PSME2, SLC30A5, HEY2, THRB, MRPL51, MMP28, PRMT5, SMARCD2, NKX2-8, FZD8, DEFB132, STAT3, IL2RG, RRAGB, VSIG1, MYO18B, MKKS, CGB7, CXCR3, ZNHIT1, TRAF3, VPS53, SKI, WNK1, CTSD, NMNAT2, PIK3CA, TP53, XCL1, RBM10, RPS3, ITGA5, ZNF804A, RNF13, ITGA2, TRIOBP, PPP3CA, SDHA, IL4, SLC7A1, RBM22, SLC4A2, WNT3, LIF, PLA2G5, CARS2, PKHD1, RIC1, ETNK2, SALL1, DSTN, DHX36, PNLDC1, SLC6A1, CSNK1D, ENPP3, FOXA1, HES7, FBXO7, IRAK2, UGT1A1, ZNF10, CCAR2, MEPCE, PEA15, NLRP3, MAP3K7, NANOS1, PLSCR3, RNASET2, DNAI1, MRPL19, PIGO, PFN3, CLEC5A, ELOC, CLDN3, KDM1A, HLA-B, CA12, INPP5F, TPMT, SEPTIN11, NLGN1, NUDC, PHB2, NAF1, TTPA, DDR1, SHLD1, MYLK, FBXL5, PCSK7, PAK4, HNRNPD, TNF, LPAR1, HPN, NFASC, DRC7, PDE8A, KRT71, METRN, ERC1, CRHBP, KCNJ16, PLA2G4B, OSGIN1, NLRP10, PPP4R3B, SEMA7A, CEP192, DDX4, MFHAS1, KLRC1, WARS1, CHMP4B, CDK10, GRIN2A, PAK2, TRIM62, ID2, GALNT11, HES4, PRKCB, KCNB1, GSK3B, CHMP4C, GRHL1, GABRR3, NHERF4, PIK3R3, SPAG8, CDH1, ASAH1, UGT1A10, ETS2, MME, CD9, MFSD2A, MBD3, ZC3H14, SMCR8, CHRNA3, DNASE1, FAM111A, PRKD1, DICER1, POP4, PHOX2B, METTL3, CDC34, RALGAPA1, RXYLT1, KHNYN, VEGFB, WNT5A, FERMT3, TFPT, ERBB2, KHDRBS1, FLT4, TSSK3, ELL3, KIF6, HAUS4, EYA4, SELP, PATL2, ELP6, IRS2, STOX1, CNOT4, LEP, EGR2, IGF1R, CETN2, CDH19, PSMD2, SPINK2, ROBO1, CCDC93, CCL27, FBXO25, GRIN3A, OTP, NKAP, LYN, GGT1, CD1D, RBPJ, TMED4, VAMP3, STUB1, CSMD1, SELENOS, PLCB1, GATA1, CDC27, PDCD10, ENTPD3, ME3, FURIN, PTPRS, LILRB1, PPP3R1, GEMIN8, RHOA, IL18, H2BC13, SNAP25, SFRP1, CIDEB, SAE1, SLC2A8, MCRS1, EEF1A1, NFKBID, SCFD1, SCN9A, CACNG7, EFEMP2, KLF4, FADD, ZEB2, SUMO3, DAXX, USP22, SMARCA4, EGF, RIPK2, GABRP, FGD3, DLG1, KEAP1, JAK2, SLC26A11, SULF2, SULT1C3, HSP90AA1, MON2, SERP1, NPHP1, PIK3C3, PPIB, GPR157, PLXNB2, COX6B1, LDB1, CORO1A, EPHA5, GRN, ESRRA, NGFR, KYAT1, GRM7, SS18L1, RBP4, NPM2, TRIB3, CREBL2, IL33, SMARCE1, CASP8AP2, GUCY2C, SUN2, ROPN1, PTPRK, DNAH5, CPEB3, DST, ROPN1B, NACC2, MYBPC3, XIAP, CUL7, GBP4, PLCH1, TEKT4, NEK8, E2F8, WAPL, CD33, CYP2C18, DOHH, LSM4, MYO1E, EHMT1, VAC14, TIPIN, YME1L1, F11R, TNFRSF4, RNF40, TXN, STAT1, FGFR1, FGF14, MYH6, DDX20, CLSTN2, PLK2, PARVA, EXOSC7, GK5, MYO1D, CDC5L, YAP1, SNX12, TBC1D3C, ESYT3, MEI4, CDHR3, RAP2B, OR4F15, CAMK2B, WFDC10B, STK16, TAC4, TTC7A, TAF1, KARS1, RRP8, RAB8A, CYP4F22, NDUFV3, MICALL2, NBN, CTNNA1, MAP2K1, TAOK3, KIF7, SOCS1, PRCC, CD244, H2AZ2, LHFPL5, CXCL8, OCEL1, TPM1, GAK, CHGA, RHNO1, SPO11, MKS1, STING1, EFNA3, PDPN, SFPQ, IL12RB1, RAB3B, SPRED1, TNFSF11, COL4A6, FMN2, G3BP1, TEX11, FOXJ3, DIO3, POLR1D, IFNA13, FOXD1, OR4N5, CR1, FIGLA, OR51G1, TIAM2, RAD51AP1, KCTD8, PLEC, TBXA2R, NPC1L1, CDK16, FBXO6, HEY1, ROCK1, GM2A, TRPV4, SULF1, LOXHD1, OR4C6, LYAR, KCNK9, NGLY1, CDK5RAP3, SLC22A11, KDM2B, CASP1, TMEM176B, CALCR, MAPRE3, KCNK4, SLC46A1, SLC16A1, CHRNB1, ISYNA1, SMPD2, GFOD2, FBXL19, RAB3C, OSBPL7, DUSP1, HBEGF, GNAL, ITGA4, NR1H4, SH2B3, NLGN4Y, FFAR4, TRIM5, PTAFR, CEACAM7, CYGB, RGS14, TMEM108, GBP5, CDKN1B, KLHL25, ESRRB, KIF18A, DCTN5, IDNK, MCOLN2, TMED10, HJURP, INO80, DHX58, SMAD7, GPR171, DHX9, COG7, NDRG1, HES1, KCNJ9, ROCK2, GSDMA, GABBR1, IRAK1, PDGFB, ITGB6, PPARG, PRKCD, CLDN19, RABGEF1, VKORC1L1, ETFDH, EPHA4, GPHRA, HAUS5, HYAL2, PRKCZ, CLN3, RPS6KB2, PLCG2, SCN2A, PDK1, LILRB4, HOXD13, LRRN1, CTNNB1, KLRK1, DNER, ENTR1, FOXG1, CLCN2, SGCD, ZFAND1, HMGB1, SGPP2, MKI67, SCNN1G, BMX, TAMALIN, RHO, UPF1, RRP1, TSHZ1, GRM5, SDSL, NKX6-3, CYTH4, ESYT1, FBXO33, CEBPG, ING1, DRAM2, LRRTM4, KCNMA1, CHMP1A, RARG, IGF2BP3, KCNA2, FGF7, PROX1, ZP3, TWIST1, MTSS2, PTK2B, MORC3, CPM, P2RX7, SH3BP1, RBFA, LAMA3, EIF4H, REG3G, GRB10, FES, MAPK15, OSBPL1A, MTAP, CLU, CEP63, WASHC4, CXCL1, CHRNB3, SLC24A2, TPPP, NDP, MYSM1, WFS1, RITA1, F2RL1, DNAH9, MICOS10, HYOU1, OR2B3, FEZ1, ZBTB35, EIF4A3, PPIAL4G, INSIG2, CHMP3, SEMA4D, SANBR, UBE2B, CCNL1, HTR1E, FFAR1, IL6ST, CNTF, NPHS1, PIK3CG, RGS11, QARS1, CRLS1, CYP51A1, DHRS9, PLXND1, GLMN, RNF207, GPNMB, TRPM4, DAPK2, PPP2CA, GPSM1, TENT4A, SH3KBP1, LRP5, HSD17B2, DYNC1LI1, CECR2, TNFSF9, HDAC7

Column: peerj-13-20467-s006.xlsx-c5_go_v2023_2_Hs_symbols-Unnamed_252
Genes (683): SDHB, HSP90AB1, WDR81, STK3, FOXA2, MYLK2, REST, CASC3, DHX8, DDX21, PLXNB3, CRADD, DRC11, MDC1, IFT38, ZZEF1, TEX14, CDK17, CLDN4, HNRNPU, CHGB, XBP1, RTN4R, RINT1, GPHRB, TESC, KAT2A, CYP7A1, SEC22B, ZNF124, TAX1BP3, ITGB7, SMAD3, PKD2, RAC1, MRTO4, RBM34, IGF1, PTPRT, HAP1, RHOJ, COX5B, MANBA, MT3, FGF21, IGF2R, EIF2AK1, VAMP5, CERS5, FOXC2, KCNK6, ENPP6, CR1, MTHFD1, MYO19, HS2ST1, EGFR, SERPINA12, DHPS, DTL, FZD7, CALHM1, MASP2, CYP2C19, RPL11, CUL9, LRP6, PLK1, RRAGC, ERCC5, STK11, TNFSF13, DMRTA1, FABP4, COL11A1, CHMP4A, STRA6, DHX9, MTURN, CA2, SENP7, CD3E, DNAJB6, CHMP2B, SKIC3, KLF4, OAS1, KIF3B, WNK2, SORL1, CLDN3, PPTC7, TMEM14B, NHERF2, PRKAR1B, OR51G2, CGA, GPR37L1, PITX2, PTPN3, FOXG1, NLRX1, RPTOR, CEBPA, HNRNPK, OR4F16, MYF5, HEY2, PRPS1, MINAR1, TCF3, CXXC4, MISP, SLC6A3, RPS7, EPS8, GSPT1, CNEP1R1, LPO, TYSND1, SLC47A1, TPPP2, GADD45GIP1, CDK7, ITPKA, FBXO38, PTGDR2, PLCH2, ROPN1B, RBX1, IFNA14, PIK3R2, MEX3D, KMT5B, CDK2, SSH1, ESR2, FAM193B, SEPTIN12, TMBIM4, VRK2, OR4P4, FOXL2, STAT2, SIT1, HOXD3, H2BC1, SIGLEC10, FA2H, LSR, RRP12, RAB3C, NOTCH1, PPM1J, PDGFD, HAUS5, PTGER3, SCG2, PSMD3, MAP1B, TBXAS1, DYNLT1, CSPG4, RNF125, CDK1, GAD1, ICAM1, KLF7, DRGX, CHRNB4, IDS, RIPK2, HAUS6, KDM3A, NKX3-1, DCSTAMP, HGF, NPAS4, SOX2, NFE2L2, PDGFA, WASF2, IL3, LLGL1, EPGN, CHMP6, LAMA4, ING4, IRGM, PDCD10, SNCA, NLRP3, RPAIN, GSK3A, SMPD3, PRKD2, IL13, HCK, TMEM178A, PPIAL4H, RIPOR2, GAPDH, PANX1, DIP2B, PSME3, VDR, SYK, SPRED2, CCNL2, HERC2, CCHCR1, IL18R1, EGR4, SFN, PIGP, GATA2, SLPI, SVBP, EZR, CXCL6, GRIN3B, CDH2, TRAF6, OR2B6, HES5, CDR2L, PTPRM, MFAP1, CYP19A1, TBL1X, DAAM1, SLC9B2, RAP2C, COPS3, CXCR4, E4F1, UBE2C, PNLIPRP2, CTNNB1, SULF2, CRK, HTR1F, HEY1, CLIC2, SCOC, SPPL2C, CDKN1C, DIABLO, PDX1, CD27, HSD17B3, STRAP, MEIKIN, SEMA4F, PIBF1, CSF1, LSM1, SLC16A10, HCRT, EPHA7, ESRRB, GCC1, SULT2A1, UFD1, EXPH5, MYBPH, SNX17, HES1, RYR1, NEK9, EP300, MCOLN3, INPP5B, TK1, NLGN2, YWHAE, KCNMA1, SLC22A12, MBP, CNTF, CEP85, TSSK6, CASP9, F12, RHBDD1, METTL5, NOCT, FES, DNAI1, XPO1, MAPT, RIN1, RNF130, CLIC4, BPNT1, SYVN1, DUSP3, TRDN, EXOSC8, PPARD, CPNE1, GNAO1, ASAH2, PRKN, PPARGC1A, ETV3, ITGA6, SOCS3, RGS12, PLSCR1, FGFR1, PLA2G4E, SENP3, PORCN, NOS1AP, OCLN, SLC3A2, DMD, CAMK2D, TCIM, PAQR3, HLTF, TNFSF10, TNFSF9, CUL5, COL5A1, SHH, GH1, ITGAE, WWTR1, TMEM132A, CELF1, TTC7B, SPAST, EEF1A2, RHOB, WEE2, RAB10, ELOVL4, DLG5, NLRP1, CDC42, PFN4, PRKD1, SMARCA5, MFHAS1, KLRC4-KLRK1, ENC1, TGFB2, PLA2G4A, DDAH1, SRC, IDO1, TNN, GIPC1, MAPK3, KIRREL1, GAS2L1, SELENON, SFRP2, LAMA1, SEMA3E, DLL1, VAMP7, RBM11, PCSK9, PRKAA1, HPR, CDKN2D, HLA-C, AXL, PELI3, WASHC5, HDAC8, LILRB2, ITGB1, MRPL52, CLSTN3, OR4D1, PASD1, CHRNB2, KIF7, DUSP10, MICOS13, CCL19, USP33, TP53, SLC26A2, HOOK1, CASP10, PPP2R1A, SERPINB13, DNM1, IL23R, NEO1, TRIM21, KCNJ10, CHRNA3, FBXL2, ESRRG, UGT1A3, FGD4, OTX1, SHLD2, FBXO4, NPHP4, PISD, SLC7A13, CST1, TNFRSF13C, LACTB2, TWIST1, ST8SIA2, LIAS, IK, EGR3, TTPAL, TAF10, PRPF39, OGT, DRD1, CGREF1, TRDMT1, SCN9A, CACNG8, IFNG, SFSWAP, DGKZ, WFDC11, COX11, MR1, MLLT3, MLH1, COL1A1, HOXA3, SMO, DNASE1L1, TEKT5, CKAP2, GLYCTK, GTPBP4, PHLDB1, CCND3, TBC1D3D, KCNH5, TSKU, SHB, PIP4K2A, CTR9, DNAJB12, ISCU, OSBPL9, EYS, FGF8, MYCBP2, DRD3, NKX2-3, NPC1, HNRNPD, OSBPL2, EXOC1, EPHA1, IL15, KIF1B, TXN, YBX3, PRKCE, LSM5, PPP3CB, GABRQ, KNG1, GON7, SERP1, CHMP1B, MOV10, KCNK3, FBLN1, PNPT1, ZMPSTE24, S100A14, PKP2, DKK1, ENTPD4, RAD51B, TNK2, INHA, EREG, ELF3, UPF2, SLC6A11, CYP4F3, GRB14, IRAK2, CEMIP, COX6B2, POLR1H, LEF1, NFKBIZ, FGFR2, MGARP, GALNT12, MAP2K2, GPR132, KCNK1, RAB3D, CHMP5, STAT6, CHRNA4, LILRA5, KMT2A, MBTD1, PRKDC, DPYD, FUT8, CROT, KCNJ8, MYH7, SIRT1, NLRP6, MRPL2, KYAT3, PHAF1, RBM23, RB1, EFNA4, KCNK2, PLK3, PLA2G6, NPC2, GAS6, SULT1E1, EN1, POU4F2, IGF2BP1, KCNJ18, LYN, CXCR1, LHX1, PREX1, MYO1G, NME1, LSM11, WDR36, RDH16, OSGIN2, TTLL6, RINL, LRTM1, TEX12, KCNMB2, NR1H2, RALGAPA2, FXR1, TIMM10, KIF9, WNT3A, GRHPR, MBIP, MMP12, CTSE, IRX5, LIME1, FFAR2, TRPV1, ZBTB1, N4BP2L2, POP5, CCDC125, EPHA4, NAGLU, KCNA3, TAFA5, IGFBP5, EPS15L1, RIC8A, USP46, CRKL, RTKN2, FGR, SMARCD3, GBP5, CEP68, FLI1, TLR9, ZNF365, DNAJA4, DNAJB9, DUSP22, FBXO28, MOSPD2, LPCAT2, TRIM52, RABGEF1, DNAH6, H6PD, GFI1B, F7, LPAR1, KIR2DS2, CNTN1, MTCL1, IL4R, ITGA5, FOXJ1, G6PC1, IFRD1, VPS54, CLCN3, KIT, SHLD1, DEAF1, NBN, SUN2, GUCY2D, MKKS, CCL28, SLC30A5, ERCC6L2, GPR171, HOPX, FOLR1, PDK2, MCTP1, NF1, CD2, F2R, INSIG1, TP53INP2, SAR1A, IBTK, TSC1, ROPN1L, MAP1S, SMURF2, HDAC9, GMFB, SLC30A8, PTPA, ZC3HAV1, FGF2, PLA2G2F, PIK3R1, SERPINF1, CD36, KCNB2, DIP2A, ZEB2, CDC73, PIK3R6, SEPHS1, FBXW7, NCAPG2, CEP250, DBH, LRRN3, GFI1, NAE1, TMED5, ELMO1, MAGEE1, H2BC14, NPPC, RNF7, HSPA4, F2RL2, NEDD1, SLC24A3, NHLRC1, LRRC4C, RASA1, SDC1, FAM162A, CDK5, GPX1, MED9, RUNX1, MYO1F, PRX, CDC34, RILP, STK39, GPAM, LPAR2

Column: peerj-13-20467-s006.xlsx-c5_go_v2023_2_Hs_symbols-Unnamed_253
Genes (677): CELF3, RBM24, CAMK2G, CCNE1, HOXD4, MYO5A, NALCN, RND1, MTMR2, EXOC2, ASL, PLAU, KCNMB3, NME1, SMARCB1, MICA, CLTA, SEMA4G, POP7, HSPA5, PDGFB, OR2B8, PIK3CG, H2BC15, SUV39H1, CHRAC1, RNF133, GATA1, CHRNB3, LLGL2, DNAH7, CHRNA4, MICAL3, MKS1, RPS6KA2, PVR, MMRN1, SERPINF1, CCL2, SETD2, KMT5C, BPNT2, METTL6, TAF11, DSCAM, PLCD3, FHL1, ITGB1, NMB, ELAVL1, FXR2, DIPK2A, MYO1A, DAW1, CCNO, SSH2, WNT1, MYB, ITGA6, RAB11B, WIPF3, GSPT2, FIZ1, KCNMB1, RDH5, IHO1, DRC11L, GABRR1, PCSK1N, NR0B2, GRM6, SMARCA4, ENTPD5, CDK16, RRP15, SDHC, PMF1, FH, OSMR, PPP1R35, DUOX1, PPM1K, PDE12, SIGLEC11, F2RL3, GADD45A, FCER1G, TBL1XR1, SHH, TBC1D1, TBC1D3E, S100A8, TTC5, RB1CC1, RGS13, LRRK2, UFL1, TPP1, RHNO1, PPIF, NLRP3, TGFA, ESM1, CYP2C8, CBS, MSN, HMGA1, WWOX, RALGAPB, DYNC1I1, FAS, ITGB6, INHBA, SETX, YAP1, MLPH, ZNF488, DLG1, COPS5, HES6, PDIA3, EXOSC9, EN2, FGF9, EPHB1, TSPAN12, OSTN, GATA3, RAPGEF1, HNRNPR, CHMP2A, IRAK3, RPL23, UVRAG, TREM2, NR1H2, DNAJC3, RFX3, LPAR4, TBCB, NQO1, HS3ST3A1, SMARCE1, TSPAN32, RNASE1, TMEM129, EGF, GBP6, CDK9, ITPKB, CLXN, PTPRN2, PRKAA1, EHF, GCNT1, FOXP1, CTSH, KCNC1, SRD5A1, CEP70, DIO2, SPMIP8, CDK19, CREBL2, PLA2G7, MTHFD2L, STARD3, CKAP5, OR4F17, KIF14, TNFAIP1, OSBPL5, SLC24A4, BAG1, GPR55, RNASEH2B, PIK3R2, IL31RA, SERINC3, MCTP2, SELENOS, HRC, SLC52A1, FABP3, TRPC1, KCNMA1, PTGS2, HSP90B1, FGFR2, HIP1R, VCAM1, EPPK1, CALM1, KCNJ14, SMAD7, GAS2L2, CYP4F8, IGF1R, COX19, MRPL53, WNT10B, LAG3, KIFAP3, KLHL6, NANOS2, MYOC, CNKSR3, ETV5, ESRRA, HDAC9, TIMM10B, PNRC1, CDH5, TCF7L2, DMTN, DRD5, MEAF6, DLC1, STING1, HEY1, SQSTM1, DUSP3, TGFB1, MYH9, ENPEP, NOC4L, WFDC12, ZC3H12A, CCL5, KIRREL3, RCL1, ZBED6, PPIB, TXNDC17, LHX2, DNAJB1, NGEF, NIM1K, TUBB4A, DIP2B, CYP1B1, EPHA4, SLC6A4, F10, SLC7A5, CEBPA, NR5A2, CLEC12B, HCN4, GRM2, CRPPA, FGA, GUCY2F, CHM, RBM15, PLXNC1, GATM, USF3, SH3GLB1, PKP2, EGR4, CD4, CDC37, CASP12, SLC32A1, PITX3, CPNE5, DOCK2, SPRED3, LAMA5, NT5C3B, CRTAM, H2BC10, GNAQ, ERCC6, STK3, YTHDC2, DEFB134, PLAT, WDR91, GPAT2, DNAJC17, TMED6, NGF, MIEF1, GSK3B, FBXW7, CASQ1, CEP295, COX6C, CDK1, VEGFA, EPB41, FOSL1, GRIA1, IFNG, PLA2G2A, SBK1, USP9X, STX12, FFAR3, PLA2G5, MRC1, SEC22B, FOS, IKBKE, GLI3, TNFSF11, CYP7B1, RACK1, KDM4C, CALCR, MYH10, NME2, CHRNA5, MAP2K3, CGRRF1, CNTNAP2, E2F1, CA7, FSHB, STAU2, PNPLA3, FBXL20, CNTN2, PRKAA2, CLDN5, PRPF4, ESPL1, EPHA7, SNCA, EFNB3, LZTS1, DNAJB2, FCER1A, GPR176, IFNA16, HTR2A, NPR2, PDK3, RNF128, USP3, MYO9A, ESRRG, DDX1, SLC4A1, MBL2, RELA, WNT16, MAP1LC3A, CLIC3, ZBTB35, PSPC1, TTC8, G6PC2, ELOB, RNF152, MAPK8, ZFPM2, NMUR1, RSPO2, CLDN11, CYB5D1, HTRA2, GRB2, CHEK1, IL27RA, HAUS7, NOD1, NKX2-5, FGFR3, PDXP, CDK5R1, RP9, ITGAL, ERCC2, NPM1, SCGN, CDK18, PLK2, PRPS1L1, PPARG, LARS1, UGT1A4, COX6B1, SEMA4D, FOXJ1, PTGFR, MPP1, CUL7, HERPUD1, IL12A, HIF1A, ELOVL5, GALNT13, TEX14, KCNA4, NHS, PITPNM1, TPI1, GLI1, CHMP6, CRIPTO, KLF5, ERMN, TOLLIP, PTEN, GARIN5A, LPCAT3, NCF1, S100A7, NFIA, VAMP8, SHLD3, CDT1, MEF2C, CCL3, FAM32A, RRAGD, TRIM44, SPDYA, MLH3, MYH1, DKK1, FUZ, SORBS1, DRGX, LRRTM1, CDH20, SUMF1, ESYT1, HEG1, CFAP418, STUB1, PDGFRA, SLC22A13, HERC5, KLRK1, F2, IFNA2, DTX3L, LILRB3, CPA1, TFF2, CTNNBIP1, MYO15A, REG3A, EIF2AK2, LIPA, RAD51C, IGF1, CRLF1, KLC2, KCNK3, LTA4H, STN1, HSP90AB1, GMFG, SHOX2, TNF, RNF135, IL16, PSEN1, WNT4, IL6, ROPN1L, MEIOB, FOXH1, RYR1, PLIN2, IGSF9, SLIT2, SCNN1A, IER3, PF4, NFE2L2, TRIM62, HAUS6, UROC1, SCAI, SLC39A5, CLINT1, PDCD6, DCANP1, LATS1, ITGB8, PSMD6, LRTM2, TPCN2, FEM1B, TAPT1, MID2, ECE1, POLR2A, MAP4, CHRDL1, KIF9, EQTN, HEY2, LRAT, DHPS, SEPTIN14, SNAP23, SETMAR, HLA-DMA, VTI1A, PIGQ, FBXO2, RNF8, KDR, VPS35, CHMP4B, IL1A, GNE, TNFSF4, COL2A1, GAD2, HDGF, CENPE, PIEZO1, PPP2R5A, FADD, FGD5, PRKCG, SERPINB2, KCNJ2, RASGRP2, INSIG2, SUMO1, KMT2A, SCG3, SKIC8, ITPR2, NRG1, PHLDB2, PPARGC1B, DDIT3, IL15RA, CXCL8, CTDSP1, CDK2AP2, TULP1, NAB1, CD3E, TNR, HCN1, KXD1, DHX9, TMEM98, NPTX1, TNFRSF14, DEDD, HTRA1, SPATA4, HOXB1, LSM6, HSD17B4, WDR43, SLC16A2, DNAI2, IRS1, CHRND, SOCS5, FAM20C, PRLR, SESN3, SKIL, KYNU, LIMK1, CD200, NCOA1, CYP51A1, SAR1B, DMAP1, PLD3, POLG2, IDUA, MEF2A, FABP1, PRKCD, LYPLA1, ING5, TMBIM6, HAGH, KCNK10, HORMAD1, TSC2, DNM1L, TNFAIP3, SLC44A2, PHETA1, OPRK1, PARD3, MYLK3, JAG1, HOOK2, DDX23, TRPV4, FAAH, LSM14A, CDC42EP2, MARCHF5, SHLD2, TPPP3, LPAR1, GPR15LG, CDX2, ZZZ3, OTX2, FBXO3, OAS3, PTPN6, MAD1L1, SNF8, PPP3CC, INS, CYLD, PRNP, GPNMB, CEBPB, OTC, PROX1, TOR1A, DMRTA2, PIP4K2B, NOD2, SLC26A3, VANGL2, DKK4, ZAR1, DLL1, GLMN, ZFP36, MYO1G, CSF2, NCOA3, CTSD, PRMT1, SNX3, OR4D10, SDC4, TGFBR1, GLG1, COL5A2, FSTL4, RUNX3, MRPL20, TRMO, SLC2A10, TEK, RIN2, RAB3IL1, CD274, STRC, CCDC22, MST1R, NHLRC3, SLC6A3, RAB3D, SEPHS2, FRMPD2, CXCR2, FZD10, TCL1A, DVL1, ELN, ZNF207, STRIT1, OR4Q2, CYBB, CGB3, CST2, RP1, PJA2, MCIDAS, UBE2E2, NEFH

Column: peerj-13-20467-s006.xlsx-c5_go_v2023_2_Hs_symbols-Unnamed_254
Genes (674): ELANE, ERCC6L2, LSP1, RGS14, ILDR1, SRGN, KCNA5, MYO6, LAMA5, CDK19, SPATA7, KCNK12, ESR1, DHRS2, ZFYVE27, DNAI3, F2R, DNAH8, JARID2, GNA12, EID1, TOPORS, PRKAA1, PNRC2, VHL, TAF11L10, LTA, DEFB135, SNAP91, COX11, HLA-DMB, SCNN1B, SFRP2, RYR2, LRIG1, DEFB1, CP, ZFP36L1, DUOX2, RDH8, CYB561, PRR12, STX17, EZH2, CHRNA3, SLC24A5, CPEB3, CNTN4, SLC26A4, MID1, PLCL2, DMD, SMURF2, NCOA2, PRKCH, IL17A, SEPTIN2, CTDSP2, TMTC4, TNFSF11, TERF1, IL10, CRY1, DCLRE1C, MCM2, SHANK1, OASL, PVALEF, ELOVL6, ITGBL1, FOXO1, SOD1, MECP2, GADD45B, OR51I1, VGLL4, TBC1D10A, CCNP, SRD5A2, PRR14, TRIM8, EMP2, GSS, HAND2, SUMO1, LILRB4, CCL1, SDC2, CHEK1, PTEN, STPG1, TUNAR, HYCC1, CDK5, RUNX1, RUBCN, IRAK4, SLC7A6, MMP2, PHKG2, RAPGEF2, GRPEL1, OXSM, OXTR, SART1, WDR46, TRIB1, KCNC2, HDGF, HMGB1, NUMA1, PABIR1, MSMP, RBM25, SEC61A1, DDX21, GAS6, CTSK, TCL1B, FLCN, TNIP1, LHX3, NPS, ITGAM, HEXIM1, DLG2, ASMTL, GALNT14, GSPT1, RPL37, TIMM13, TONSL, ESAM, CNOT1, COL5A3, WNT7B, NR1D1, EIF5A, DSCAML1, SSH3, CALHM1, NODAL, VSNL1, RNASE10, IL1B, CDK4, SIGLEC12, LPCAT4, UFM1, TMBIM1, CPNE6, ITGB8, CD40, CYP8B1, GLIS2, NKX2-6, PRKACA, HTRA2, CELF4, MAPT, HOOK3, TMED7, TWIST2, DIRAS1, DMRTB1, PICK1, CHEK2, IER3IP1, OTOA, CLIC4, SIK1, XBP1, TRADD, HDGFL3, HOXD9, CDH17, RAN, FAAH2, GRID2IP, CEP295NL, MEFV, LPAR2, MYL2, KATNA1, FCGR1A, MEIOC, CFLAR, CCN3, CST4, NAB2, PEF1, HES1, MLLT6, CALM2, JAK2, PPIA, INHBA, ESYT2, PRKCZ, HOXC4, DLG1, GUK1, FAM9A, DIP2A, GMIP, NR1H3, PTPN22, SLC11A1, LAG3, NEFM, SIX1, RAMP3, EDN1, CHRFAM7A, CAT, ROCK2, NGF, UBQLN2, RAB40A, CCL21, DRC4, FSD1, CDC42, TEX15, TMED2, ZNF276, CD200R1, LIPC, HAUS7, PSMD7, OSBPL8, L1CAM, KIF20B, TWF1, FKBP1A, IST1, SPRED1, OR4Q3, NR4A3, RPS15, EPHA5, TRMT1, PKNOX1, MYO1H, ESRRB, CSF3, TREM2, WNK1, PIP4K2C, ITCH, FCGR2B, MUSK, DSG1, TEAD3, CEMIP, SCFD1, SACK1A, POMC, CDKN1A, CTSG, GCNT2, FYN, SGCB, ENTPD6, KDM5D, RPS6KB1, PRKAA2, RAB1A, SNAP25, RPS6, PML, FGB, CFL1, GCAT, PRPF40A, RPA2, NR1H4, GP1BA, DNM2, SUN1, HES7, PLAU, GRK1, CYLD, IL16, TBL1XR1, MRPL21, ITGB3, FASLG, KIFC1, LSM14B, EXOC3, TFRC, GGT5, SAV1, DND1, MUL1, REG3A, GRM3, FAM107A, KLRC1, SFPQ, NKD2, COBL, SUV39H2, PDK4, NALF1, CLDN7, ERCC3, CRKL, LYSET, SERPINB3, PCSK9, MEIOB, TULP3, KCNJ3, TNFRSF13B, PIK3IP1, FFAR4, MTOR, GATA5, GRB7, CYP2C9, PLEKHA2, TP53BP1, MEF2B, FAS, TEK, RDX, PLK3, CLEC4G, CEP63, IRS2, MREG, PLCG1, PGA3, SLC6A4, ZNF746, SMARCC1, KLHL12, CLASP1, SHH, SMC5, DDX39B, SERPINB6, PRNP, LAMP1, DOK3, UGT1A5, KCNMB1, CRYL1, TXNDC2, ENDOG, PLXND1, MICB, FOXC1, LRRTM2, FGFR3, RAB3IP, SLC22A14, MRPL54, FGFR4, BAG2, VEGFA, IREB2, POLR2B, IL1RAPL1, DVL1, MARK4, SLC35B2, RIN3, DNAJA1, EHF, LBX1, LDHC, GPR18, PIEZO2, INPP5K, PPP2R5D, KIR2DL4, PIGS, HIF1A, PLAAT1, NLK, NSUN2, CPA2, CD276, SETX, SESN1, DBH, PHETA2, MYO18A, LCK, NME2, LAMB1, IFI16, NKX2-1, LYN, CELA1, FADD, PPP1CA, CNOT7, MAD2L1, DAB2, NRP1, HCN2, S100A9, CHMP7, TSTD1, TIFAB, TNF, NTRK2, GLI2, SEL1L, PDGFC, PLG, YWHAE, CHMP2B, CDK5R2, SHLD3, STK11, SLCO1A2, NF1, CDH22, ZAR1L, TPBG, PARD6A, FZR1, RNF14, FSHR, TRA2B, CD40LG, DLC1, RANBP1, PPP2R5B, SFRP1, HSPA1A, SGSM3, LRWD1, MIEF2, BRCA1, IL2RB, NNAT, HNF1B, KCNJ2, HORMAD2, DKK4, CASP2, PTK2, FEN1, GALR3, TRPM4, RUNX2, ETV6, PTPRO, COX7A1, VPS4B, HAUS8, HGS, DNAJC2, EPHA4, LSM7, LRRN1, EPB41L2, LATS1, FCER1G, IL33, PTP4A3, SMARCA2, SLC4A10, EXOC4, CYP26A1, MMS19, ZNF133, G6PC3, SELENOK, REXO4, SLC52A2, CYRIB, NPTX2, IL13, IFNB1, ENG, ELOC, TTC39C, MYO9B, NDP, H2BC17, CEP72, NIBAN2, SEMA5A, LIMA1, CACNA1C, RPE65, OR4D11, EGFR, GPR68, CHRNA5, RERG, CTR9, NOD2, RFX6, PIK3R4, OR2C1, PLA2G2D, SUFU, ZBTB20, CLTB, IER3, PRKCQ, MACF1, PLA2G6, CYP19A1, CLIP1, HEY2, MAP1LC3B, LPAR6, MYC, PRPS2, PPAN, SMOC2, VPS37A, HERC3, IL1A, CCL19, MICA, CCNE2, CHML, CYP4V2, PLEK, LIPA, INHBB, PNPLA6, CIMIP4, STK4, EIF2AK3, RNF41, CHRNA6, CXCL9, TWSG1, SERINC3, CDK1, SOX17, SNX33, CHRNB4, DYRK1A, RHBDF2, CCL3L1, VAC14, PTPRC, WFDC13, PPP3R1, XYLB, KCNMB2, CAMK4, HAP1, METTL8, RBM15B, UBXN2B, MAP4K4, VTN, NEDD9, MPP4, DYNC1H1, SUDS3, ZC3H12A, ITPKC, WNT11, MEF2C, PITPNM2, KCNMB4, FOXJ2, TBX18, WNT10B, HRH1, VASN, CDK12, SLC11A2, STIL, H2BC11, TBC1D3F, PPIC, RNF135, GCG, NOS1AP, HCRT, NLRP6, PPM1L, PLD4, DHRS3, WDR11, GPATCH1, FBXO30, RASIP1, SNX4, MNS1, SLAMF1, PDCL3, HSD17B6, FOSB, E2F2, PDK2, SPRY1, CDYL, MYO3A, CRLF2, MAP2K4, MYO1B, MTERF3, IFNA17, RRP8, SHLD1, RHO, SERINC5, NMUR2, FGFR1, F12, SYCE1, STARD3NL, MYH11, F2, FGD6, LMAN1, FLNA, SDHD, TXN2, KMT2B, HS3ST3B1, DISC1, TSPO, NBN, TPX2, DRP2, PLIN3, DNAJB2, DNAJB9, ERCC8, HTR2B, HNRNPU, MOS, CLDN5, TREML4, TRAF6, ITGAV, FGF2, SLCO4C1, OR4F21, LARS2, GBP7, GPR37, IGF1R, STUB1, EPS8, KCNQ1, FBXO4, EPHB2, GABRR2, CHRNE, KIFAP3, SLU7, MYO18B, PHIP, FOXP2, YKT6, SLC17A4, GNAS, MPIG6B, NOS3, FABP5, VCP, HMGA2, CUL9, RRP1B, IGF2

Column: peerj-13-20467-s006.xlsx-c5_go_v2023_2_Hs_symbols-Unnamed_255
Genes (660): HGF, CDK2, PINK1, YAP1, CHRNG, FCN1, STEAP3, MEIOC, H2BC13, REST, LIMCH1, KCNK1, MIF, FOXR1, CTDSPL, ITK, MIS12, DTNBP1, HDAC2, SNX9, LRIG2, MAP2K5, EDNRA, PLA2G3, RIOK1, NDRG2, CDK5R1, EXOC7, PIK3C2A, PLCG1, CEP44, CHN1, TRIL, GPKOW, UNC119, SIRT3, ELP1, TMED2, NOX4, POLD1, ZBED6, POU4F1, CCL3L3, UCN2, SUN2, KIR2DS2, MYO1C, MX1, PIGT, DLG5, OTOP1, XRN1, F8A1, CENPC, MYB, POLR2G, DSCAML1, MYO9B, LZTR1, FCER2, CDH23, IL12B, WNT11, TRAF3, BAG3, TRPV1, RNF34, KCNA6, DAB2IP, PTPRQ, PLA2G2E, KIFC1, SLC6A6, USP7, NUCKS1, RIC8A, NLK, FZD3, CLEC7A, PLAAT1, ITGAV, KCNK13, ID4, DNAJC10, FSIP2, LHX4, SCP2, TGFB1, VPS37B, SPEF1, HAUS8, PTK2B, PTCD2, RNF138, RPA4, LPGAT1, NKX2-8, HYCC2, COL16A1, CTSC, DXO, PRKACA, EID2, RARA, CPNE9, E2F3, FOXC2, NCSTN, ERMN, ISY1, KCNMB2, PKD1, ZNF777, MAGOH, OR4F29, CCNQ, CLASP2, MRPL22, SNAP29, PDGFD, CHI3L1, FHDC1, TBC1D10B, TAB1, RXFP2, CFLAR, CLTC, CAMKK1, HERC4, FGR, NOP53, DCT, GSK3A, FGG, SFPQ, CDK19, DAAM2, RET, FLT3LG, NCOA1, HCN3, RPL5, ESRP2, TMED9, GALNT15, PRKDC, OTC, HNRNPA1, CEBPA, CZIB, PGA4, DNM2, CFTR, RYR3, SNAI2, SLC22A2, PPP4R4, WAPL, DNM3, TBC1D3G, P2RY12, ITLN1, NRBP1, INPP5K, CLOCK, NPTXR, ZNF236, TPRG1L, LBX2, MTHFR, KCNJ4, SLC35C1, CCL21, CCNF, CALHM2, DLG1, SOS1, TWF2, TTC8, WIPI1, MICA, GADD45G, PRPSAP1, ITCH, DNAH9, PNP, TRAF2, FGFR2, HAO1, FKBP1B, SEPTIN3, GPC1, CST7, PLEKHA3, NCOA3, RBM20, HP, CHRND, DNM1L, GCH1, SDF2L1, HTR2C, GTSE1, MVD, PCYT1A, SH2B2, PRKN, MPHOSPH9, HPN, GNL3, TYK2, TWF1, SELENON, KCNN2, NEK10, TCF7, MAP1LC3B2, CDH26, STK25, EFHC1, CEP76, CSNK1A1, CELA2A, PPP2CA, FADS1, FGF21, SLC15A4, MCM3, PITPNM3, RNASE11, LBX1, SLC18A2, ASNS, TNFAIP6, IFRD1, CLN3, GRK2, DSG2, EHMT1, MRTFA, SMARCC2, WNT5A, CPB2, SUPT5H, KNL1, SMARCA4, ELANE, HMGB1, KLRC2, CDK13, HEY1, CTSL, ENG, SGK1, LCOR, RHOA, SRY, ITGB1BP1, LAMP1, WNT2, MYOCD, MRLN, SERPINB7, TRIP11, GPR52, SALL1, TIMM17A, CDK6, WTIP, DPEP3, LAMP5, MRPL55, IL36R, FBXL3, POLR2C, VAPA, SIRT6, GATA3, MAP6D1, PAFAH1B1, COX7A2L, PHGDH, SACK1B, F2RL1, CIDEB, JAG2, WDR47, TEAD4, MTERF4, RIOK3, TIAM1, GTPBP1, H2BC18, CDKL1, CDC45, CHEK2, SLCO1B1, RNF144A, CD44, MEIS1, CSNK1D, RCC1, MSN, RIMS2, SOX4, PI4K2A, FOXO4, FASLG, F2, SERPINB4, GRIA1, HTRA3, RASSF2, CCL11, FGA, TRIM32, PPM1M, NOG, COX7A2, RSRC1, IL4, SMC6, FGFR4, TOP1, PLET1, STX8, ERLEC1, CPTP, DCAF12, TRIM41, ORMDL1, CYLD, RINL, GGT6, OR4S1, IFNG, PAH, SHLD2, NOTCH1, CHMP5, MREG, GALNS, TRH, TAF11L11, ZC3H12A, LAMTOR4, MEIOSIN, KLF4, DNAJB6, DDX41, PDLIM1, DKK1, PLOD3, WDR55, HLA-DOA, MARK2, SHANK3, FOXO1, GADD45A, ELOVL7, PLIN5, TRAF1, RANGRF, DDX3X, RRP36, LCMT2, OCA2, SYCE1L, ZDHHC2, HINFP, KARS1, SLC25A1, CRIPTO, MYO5A, NME3, KIFC2, FLT3, DEFB136, OR4D2, RAPGEF3, RAB40A, CNOT9, PRKCI, CFB, DND1, SPRY2, FAIM, GFRA1, JUP, GRP, ZFAND1, ESRRG, ELAPOR1, PLK5, LRP5, MIGA1, DLG3, MND1, RAB40AL, PLAAT2, DIS3, RBM28, OR2C3, EPB41L5, ZNF134, PTPN1, SRC, CHRM1, INHA, IL17A, CUL3, ERCC8, HSPA13, TNF, GCNT3, HIKESHI, NSDHL, FCRL3, NDC80, NMD3, NOAZFP, ZNF639, FABP1, DYNC1I1, KIT, HRH2, FZD1, GBF1, RPL26, CRNN, CASP3, SRPX, EXOC4, PARK7, EMX1, ZFP36L2, KNG1, WFDC2, CYP2D6, LAMB2, MAEL, HSP90AA1, SCNN1D, RPS6KA2, SMN1, UGT1A6, SCN2A, DNAI4, SEMA5B, LOXL3, FBXW7, ECSIT, MOCS3, LTB4R2, CHMP4C, MAD2L1BP, GDNF, ISCU, SOX11, LAPTM5, TNFRSF13C, ERCC6, GRPEL2, MICB, TNFSF13B, NR1H4, GPRASP3, HSD17B7, SERINC5, HDAC6, PLAUR, ESYT3, SIX2, PPP3R2, HNRNPH3, SLC7A1, KCNQ4, DAG1, NALF2, MYO3B, EOMES, TIPARP, IFI27, CHRAC1, CCT2, GCNT2, SLFN14, DMRTC2, TSNAX, PRPF40B, CCL3, CD28, SPMIP11, IRF3, SLC26A5, HPS1, CRLF1, IL1A, TNIP2, PLEKHG2, DEFB118, STPG4, IGFBP5, COL6A1, GPR183, LRRN3, NPAP1, PKLR, UGGT1, LDHD, IL34, FANCD2, GABRR3, SUFU, SLC25A31, SHARPIN, CLIC5, DIRAS2, CDKN1B, NFKBIZ, LPAR3, LIPG, UCP2, EPM2AIP1, MYSM1, CHRNA7, CALM3, HAPLN2, FBP1, RYBP, NOD2, FOSL1, NOS2, CYB5R1, FBXO31, CNOT2, SASH3, RXRA, SYNGR3, PPARGC1A, SSU72, HSPA5, SLAMF6, MAP1B, EZR, NIN, SESN2, KAT2A, LPXN, LEF1, DUS1L, LTB, CD200R1L, EPHB3, MPRIP, COL1A1, TXNRD1, OR51I2, IMPACT, RRAS, SLC4A11, TRAPPC9, USP19, WNT10A, MEF2C, CYP26B1, CACNA1S, FGF10, EPRS1, TSPYL5, MYL9, PPID, KCNC3, CAVIN1, PLK4, RGS16, NCKAP1L, SLC7A8, MCOLN1, IMMP2L, MAGI2, KATNAL1, INO80, GDAP1, ZFAND6, GNAT1, CYBA, SNX18, GPX1, PRKCE, BSCL2, PIAS4, SNAP23, PROX1, CEP120, NR2E3, EIF2D, NR1H3, PTGES2, PNPLA7, CYP4X1, MTMR2, WNT3A, CLIP3, CSNK1G2, OTOG, MACROH2A1, PRR7, CHRNA6, SIRT1, CYP1B1, STOX1, IL18, SGPL1, CREB1, PIK3CA, PPP2CB, PDE3B, GRIK2, SCEL, TRMT10A, DHX36, RUNX3, NSD2, PRKD1, GNAQ, PTPRS, OCLN, TAF1, TBX1, HEYL, RACK1, JMJD6, UBE2Q1, KCNMB3, HPCAL4, ENTPD7, TOM1L1, IFNA2, EIF2AK4, NEIL2, HCK, SETD2, PENK, PTPRJ, TGFA, HELT, ROCK1, LRRTM3, GLI3, HESX1, CHMP3, WWOX, ESPN, CRYAB, ETV7, MYH13, RTL4, SIGLEC14, TEX19
